Gene lists read by software from the paper's tables and supplementary files (Rummagene). Names were converted to human gene symbols, whatever the organism studied; row order is not kept.

Genes (121): TAF3, ALDH2, TBC1D9B, FAXC, PLCXD2, SMPD4, AGBL4, CLNK, GABRG2, ST6GALNAC5, PTPN3, WIPI2, SCD5, AHI1, FRMD4A, AFG2A, ISL1, EBF2, PSD3, ACTN2, ERC2, MB21D2, DDX60L, CHL1, AIMP1, SYT4, PHEX, DCN, FARP1, FARS2, UBE2L6, CCNG2, TNFSF18, EPM2A, ADGRG1, PLPP3, UTP25, VRK2, PRR20E, PRRG4, PMP22, ACAD8, C5orf22, ST3GAL1, PTPRJ, COL11A1, ARHGAP18, SH3GL2, DCTD, ST8SIA3, HACE1, SRGAP2, SETD4, PIAS1, LRRTM4, FSTL5, UNC5B, MRPS18A, NSMCE2, RGMB, DTWD2, RWDD3, TCF4, DTWD1, WDR72, RABGAP1L, SH3BGRL2, HIVEP3, DTNA, NRXN1, RHOBTB3, PTPRD, EEF1A1, GRM5, UST, NLGN1, C16orf78, RASSF6, LIPT1, MEF2C, RAB11FIP5, HIC2, OTOGL, MMUT, EBPL, MPEG1, DRD5, GPHN, PSTPIP2, FAM135B, PCDH17, VCX, AOPEP, IGSF9B, ALDH8A1, APTX, BBS10, PLEKHG3, DIAPH3, TMEM132C, RGL1, CEP135, RSPO3, PALD1, LRMDA, DGUOK, LDLRAD3, GJA1, FHOD3, CTTNBP2, LGSN, SLC34A2, AK4, ARFGEF2, ATP6V0A2, MEX3B, CDH6, C6orf118, PLCB1, SLC22A16, ZBTB10
Column: NIHMS1534202-supplement-3.xlsx-FG_specific-symbol
Caption: we grouped ATAC-seq peaks based on their patterns of accessibility across stages (Figure 2A; **Table S2**)

Genes (1488): SORBS1, SGK1, CA10, PARD6G, CALML5, AGAP1, LMBRD1, CBFA2T2, TCF4, PPP4R1, HNRNPL, ATP1B1, RIOK1, LPIN2, PXK, STK26, CAMTA1, LY86, BCAS3, LRBA, FSIP1, WDR72, CWC22, UGT2B10, PER2, BIN1, ABLIM2, SPINT1, IDH2, NOTO, DNAH9, SPRED2, RAI14, MYO3A, IFNG, UBE2H, NRSN1, CHI3L1, EFNA5, CEP250, PLXNA2, TRDMT1, NAA35, ZNF518A, SHROOM3, FLT1, SH3RF3, VTI1A, C1QL2, CTNND2, IL20RB, RELL1, CAPRIN2, INPP5A, MYO1G, TMEM260, SDK1, CLINT1, PRKAR1A, MYO1B, GATA4, TNRC6B, DLK1, ADCK1, MCPH1, DPYSL5, BAIAP2, GJA5, CYP2S1, GRID1, TSN, LRRC42, CCN6, CSGALNACT1, TBX5, RPTOR, CDC42EP3, C3orf52, KRT4, EDN2, TSHB, DUSP10, MAGI1, SIRT3, APIP, SNAP47, DHRS7B, BBS9, CDV3, LNX2, SLC23A2, TNFRSF21, AADACL4, RPL14, XXYLT1, ELAC2, TWF1, RAB30, UVRAG, SORCS2, TCF7L2, DNAI1, ETV6, IDO2, KIF13B, POU6F2, CDH6, THBS1, SEMA6A, SHQ1, DSG1, DPF3, PSMB7, SMTN, SERINC2, ERCC6L2, KDM5A, NRP2, CLIP2, PHYH, PARN, LUZP1, CLASRP, UCKL1, BNIP2, SPOPL, SPINK1, NOS1AP, ARHGAP10, SLC67A2, SYTL2, NID1, SH3PXD2B, TCEA3, MED15, IQCH, BAIAP2L1, PDE11A, TBC1D2B, PIP4K2A, MRTFB, TUT7, TTC7B, NOTCH2, CAPN9, EDNRA, NPAS2, MAPKAP1, CXCR5, NTF3, RFX6, NEDD1, DRD1, DNAJB11, YWHAQ, RANBP3, DEPDC1B, ECE1, KCNK3, DRICH1, MBD5, DUSP9, SFRP1, ANAPC1, RHPN2, FIP1L1, WWOX, PRELP, GHR, VTCN1, RNASE3, SLIT3, ATP2B1, FBXL13, ORMDL3, PDE1C, VAT1L, NID2, ZFX, BCL11A, TLE1, TRAPPC9, HDHD3, ZNF532, FMOD, MAP3K20, SYNPR, PRICKLE1, LIPC, POLR2E, MRTFA, IRX1, TENM2, ACVR2A, CATSPERB, DUSP6, MAP3K4, ICA1, LYST, NAIP, WDR70, MLPH, FCRL5, LHX1, PTPRT, THRB, ZNF445, HTR1A, ARHGAP32, SGCD, CALD1, AGAP9, EPB41, ADIPOR2, LCLAT1, STAU2, ENTPD3, SV2B, GPC6, FBXL4, TMEM250, MAP1B, ESRRG, ANXA2, HABP2, SERPINA4, HS3ST3B1, GRIA3, LINGO1, CD28, ME3, KANK1, TBX3, EVA1A, THSD7B, TRIM42, ZNF74, PRSS23, TCN1, SOX6, BNIP5, CDIN1, CDKAL1, SFPQ, CCDC91, YJU2B, LHFPL6, PROCR, PLEKHM3, BCAM, ROBO2, BMP4, BCL6, DTHD1, AOPEP, SLC14A2, MAP3K14, ROCK2, DAZL, KHDRBS2, PBX1, MEIS1, ENPEP, STARD7, PRKCE, KIF26A, CDH23, CTNNA2, RFPL4B, SLC9C1, CFAP299, EPHX2, TRIM69, FRG1, CORO2A, BNC1, SLC25A45, NPVF, USP18, LRIG2, DLC1, PPP2R2B, PPFIBP2, RTL8B, RNF157, ARID4B, SH3PXD2A, SMAD3, DPP10, MTCL1, SIDT2, HSPG2, ZNRF4, SNX25, CHN1, HS3ST6, NTRK2, C1orf159, NTN1, IL6R, METTL24, GRM3, CFAP206, SCNN1G, RAB10, EPB41L2, ANP32A, FRMD4A, TNFSF11, NKX3-1, APLF, MTHFS, TRIM29, TMCC3, ADAM8, NCAPH, TCAIM, MSI1, ELMO1, MAML3, KRT24, SPATA31C2, KCNB2, KRT39, MYO7A, AUTS2, PTP4A1, S100P, TPRG1, KCNH5, SFSWAP, LRRTM2, SKA1, SIPA1L2, SYN3, MESP1, RGL1, DNAH7, ANKRD50, MIPEP, OPA1, ENOX1, ARB2A, ZNF621, TBC1D22B, SPSB4, CACNA1C, ERN1, WWP2, BPGM, PEBP4, PPL, RAB12, RMDN3, SMG6, CYP3A43, ZBTB7C, GPAT4, ZMIZ1, PLEKHA5, SERPINA12, NR2F2, THADA, RIN2, PITX2, NFASC, AGTPBP1, C8orf74, PIK3CG, SDCCAG8, PACRG, SNCAIP, TP53INP1, DOCK5, CAMK2B, FAM9B, CYP3A7-CYP3A51P, RSPO3, ZKSCAN2, HS3ST3A1, MERTK, CORIN, CLNK, CORO7, SULF2, CLIC4, IGSF21, ZNF608, TEX2, EDN3, CNIH3, ROR1, GNA14, MAN2A1, ATXN10, TVP23C-CDRT4, BNIP3L, SKAP1, RREB1, C2CD2, KRT18, DCLK1, ARHGEF28, RAP1GAP2, ACTN4, ZSCAN2, PRMT3, GTF3A, USP3, DCAF5, FAM81A, SVOPL, HDAC4, HEG1, EMX2, MMP11, DCHS1, RHOD, MRAS, MEIS2, ICOS, AKAP13, MCC, SPINK5, CFAP54, MLLT3, SLC7A5, TMC1, ZNF658, PLCE1, GRIA4, VTN, GALNT2, ABCG2, VWA7, NRG3, NAP1L3, SUDS3, CDH2, CH25H, CLYBL, STIMATE-MUSTN1, SLC4A4, BIRC6, IMPG1, SRRM4, PRL, EFNA2, SOX14, ZNF644, ANKRD29, PRMT2IP, ZNF704, ARHGAP17, BARX1, CD244, PRDX3, KDM4C, NUPR1, LPP, EPHB1, PDHA2, CSRP1, OSBPL8, CRTC1, EXOC4, WIPF3, NALF1, TGFB2, ARHGEF10, RARA, TBC1D1, RHOJ, MIPOL1, BCL11B, SPECC1, ABCA6, NEO1, CLU, KRT8, SLC25A36, STX8, PCMTD1, GCOM1, MAPK8, KCNQ1, PDE9A, SNAPC1, SHANK2, HERC1, KYAT1, ANO2, MAGI2, RAPGEF4, ZBTB16, SUN1, PALM2AKAP2, ELP1, MAP4K4, CLIP1, LIPG, NUFIP1, AMOTL1, FTO, SLC12A3, SBK1, PLEKHA6, LYPLAL1, PACSIN2, HNRNPM, TENM4, VMP1, PDE8B, VPS13C, LRRFIP1, FOXD1, UBE2Q2, TRABD2B, ITPK1, CHST12, NXT1, IGSF11, VPS53, MAP3K8, VAV3, PACS1, CTAGE1, DST, ISLR, DIP2C, VWA8, SP3, KCTD15, MAST4, CD47, MTUS2, PROX1, SH3RF2, CBX4, EPHB2, DIO1, STAG1, GPR68, FLVCR2, CERS4, TNRC6C, DOCK9, HMGA2, CFAP61, FAT3, VWA5B1, SKAP2, ATF7IP2, FBXO15, USP43, TF, SDC1, CACNA2D3, ROBO3, ETS1, KRR1, RFC2, OR4E2, PRLR, FUT5, DSE, LDLRAD4, WDR45B, FRS2, PRKD1, ID3, SERINC5, ANXA6, ZBTB21, NEDD9, TXLNG, CRADD, CFB, KITLG, USP25, BRINP1, PJA2, ZNF563, CYP26A1, NUDT9, TRPM5, STEAP1B, EPG5, SERPINA1, EPS15L1, NCALD, CALR3, VPS13D, KBTBD8, ZHX2, TTC28, ARID5B, DOP1B, MIB1, RHBDL3, GPC3, GPT2, RACGAP1, ADD1, SLC13A5, APOBEC3H, TLN2, FFAR2, KLF2, HECW1, TUBB1, ADK, COLEC10, BUD13, CALN1, CCNJL, DYNLT3, VRK1, IRX3, COXFA4, GPRC5C, AKAP12, ACACA, RNF32, BTBD9, TVP23B, NF1, DLGAP2, SOBP, PPEF1, IRX2, PLCB1, RPS6KL1, AGAP4, THSD4, TFF3, SPATA13, MIER3, SPIDR, ADI1, LBR, ARL15, RYR3, GAREM1, IFNA2, MGME1, CD44, GFRA1, LTBP2, SNAP29, KDM7A, CSF1, SNTB2, SHISA6, HIC2, RUNX2, FSCB, TESC, HUNK, QPCT, THRAP3, GLCCI1, FAM107B, MON1B, FER1L6, EPHA2, ARMC9, LASP1, EPHA4, TLR4, ERC2, KALRN, KCTD16, RBM47, PCDH8, DNPEP, XBP1, ASCC1, ATXN7L1, UQCC1, ITGA7, PODXL, MGAM2, KLF4, SYNE3, OR2AT4, IRF2, DEFB136, NHLRC2, WWC1, ABTB2, GRXCR1, FGFR2, CYP3A5, LCP1, MACF1, CHST8, MYLIP, HNRNPUL1, PABIR2, MTSS1, NUP210, GSE1, DDX10, SERPINA5, FHDC1, FOXK2, AMBP, HTT, NRXN3, DTWD2, ABHD2, EBF1, ALK, BCKDHA, COL8A2, SCUBE1, FERRY3, GIGYF2, BRD4, JAKMIP2, SLC25A21, CLEC4G, PTP4A2, DYM, UXS1, PPP1R2C, TCIM, ANKS1A, GLG1, DCAF4, PARP11, ARHGEF11, WIPF1, NSG2, PARD3, PAK2, PREP, UNC93A, PDGFRL, DISP3, RASA2, ATP8B1, CRY2, GATA6, ERI3, PGF, DAPK1, CGA, DGCR6, SIL1, SUSD6, INTS3, STC2, CBLN1, MAPK4, CFAP20DC, OTX2, IGFL2, GRAP2, DKK3, BPHL, TTC29, PLB1, TUNAR, MEF2D, PSAPL1, PROSER2, PTK2, CLEC16A, INAFM1, ZMYND8, DAB1, PIP5K1B, LRTM1, DIXDC1, NAV2, RABGAP1, C9, IGSF1, ARL4C, MEGF11, BICC1, APLP2, PEMT, RGS3, MAP2, RETREG1, MATN2, GCFC2, CPXCR1, EPS8L3, KCNT2, GPR6, LRRFIP2, RAB27B, FLNB, ADCY8, RERE, IGF2BP3, KSR2, CAPZB, LYVE1, TGFBR2, ZNF710, EEFSEC, SRCIN1, METTL18, HS6ST1, FAM133A, CREB3L1, ARHGAP45, CBFA2T3, MED13, ATP2A3, PHLDB3, FSTL1, HCN1, ACAN, CD7, RPS3, AK2, PRIMA1, PLXNA1, NDUFC2-KCTD14, SLFN12L, CACNG4, SLC7A14, PLGLB2, ASCC2, HOXB1, MVB12B, MAML2, PRKN, FRK, PARM1, KDM4A, INO80D, MICU1, WDR7, PAG1, XIRP1, DSCAML1, DPP6, RASGRF2, CD163L1, CHCHD6, ZNF703, AHDC1, HRH2, FBXW7, KHDRBS3, BOD1, NMUR2, PINX1, CTNNBIP1, ADAM12, SAMD3, ANKRD12, ST3GAL2, CARD11, CACNA1D, ARFGEF3, MAOA, ARHGAP25, TMC7, PGBD5, MICAL2, TMC6, TIAM1, FRY, RP1, FZD7, SMCO4, BOD1L2, SULT2B1, MUCL1, RCOR1, DNAJC5, KRTAP3-1, CCDC190, TRIB3, PAK5, DLG2, PHOSPHO2-KLHL23, TGM3, UNC5D, IL3RA, KRTAP4-5, ADCY1, HORMAD2, KRTAP23-1, NR1H4, FARP1, LYZL1, NHSL1, SLC29A3, S1PR3, SOX11, EVC2, BMP7, ADAMTS9, TRPM1, PELO, ZNF578, LYZL2, JARID2, GPC1, GNA13, ANKRD30A, ATG10, MYH9, XYLT1, NINJ2, NBPF20, ADAMTS18, BMF, P2RX7, SS18, C5orf63, HOMER2, CTNNBL1, RASGEF1B, CPA5, PRLHR, ETAA1, PDLIM5, ABCG1, SYNJ2, HK2, PRKCA, ADAM10, UNC5C, CHD6, ACSF2, HERC6, CHN2, PRDM16, FBXW4, ADCYAP1, GDF15, EXT2, PTPA, KRT31, RNF7, IL4R, HHIPL1, PXDN, FRMD4B, UBE3D, ZWINT, SPOCK3, CSMD2, DDX18, TTC13, SLC16A9, RAD23B, PASD1, DAAM2, TMC5, MDN1, WASF2, PTPN23, PIPOX, DSCAM, ASXL3, EPHB6, ELP3, CGNL1, MSI2, FOXL1, FST, RAB1A, TVP23C, HSD3B2, INTS7, SLCO3A1, NOTCH1, ATP9A, KCNK1, MFSD6L, COTL1, PDX1, SCMH1, TYW1, LEF1, ZNF280B, PLK2, PLCL1, MACC1, NR2F6, GAS1, C8A, CUX1, GRHL2, STIM2, ZNF184, TLE3, MAG, APBA2, SEMA6D, ERGIC1, VCL, TRAF3, ABL1, DSPP, CNTNAP5, VKORC1L1, GLIS3, FSTL5, RRM2, RAD51B, NR4A3, CARTPT, LRMDA, MANEA, MINPP1, LHPP, CCNE1, ZNRF3, UBAP2, JAZF1, OTUD7B, VWA3B, ASIC2, EI24, EPM2A, BEX1, EYA1, B3GLCT, ANAPC15, PIAS1, C5, TAL2, GTPBP4, CXXC5, PARP12, CAB39L, PPP1R9A, KLF12, L3MBTL4, ZMAT4, MEGF10, FGD5, TECR, NDUFV2, GASK1B, TRPC4, MYH4, ARHGEF7, SSR2, SOHLH2, GATA3, UQCC2, ROPN1, TNS3, SH3BP4, SORL1, FXYD6-FXYD2, ZSCAN20, UNC79, LRRN2, RBM15, KCNU1, KRTAP3-2, SSH2, MFHAS1, FRMPD2, RAP1GAP, MED13L, NDUFB4, CD93, KDR, IL33, NSMCE1, FBXO25, CFAP141, PLEKHG1, APPL2, ARID1B, FAM234B, ITSN1, RXRA, SNX29, CTIF, ZNF541, PRAG1, LAMA1, POC1A, MED27, TTC39C, GCN1, VPS13B, CIB4, FAM167A, KPNA7, PPARA, ITGA6, CACNG3, SLC22A23, ADCY9, CD83, FRS3, KCNAB1, TSC22D3, MOV10L1, ABCC4, CSRNP2, ITPR3, SGCG, APBB2, HIVEP3, C6orf163, SEPTIN9, DSG3, CAPN8, ST8SIA3, GOLGA6L2, PTPRM, TTLL5, RXFP2, LYAR, RAI1, ATP8A2, MLLT10, RHOU, KLHL1, ADPRHL1, SCFD2, FLT4, SIK2, KIZ, PTPRN2, CAPN2, PIRT, RPS6KA3, SORT1, PRSS1, TBC1D9, ROS1, DGKI, SOX13, TENT5B, LYPD6B, RBMS3, FMN1, TSHZ2, SALL1, OSBPL3, MAP2K5, SHPK, GRK5, ETV4, SORD, NCAM1, TRIO, GRAMD2B, CACHD1, VAC14, SATB2, BFSP2, PKIG, SUSD4, SLC24A2, ALG14, GRIN2B, ZNF609, TIAM2, ABTB3, SERPINF1, RBMS1, BCR, CSMD1, KBTBD12, CRIM1, PMS2, ATP12A, TTR, LRFN2, SEC14L1, CCDC174, FANCC, COL6A1, RORA, NMNAT3, FLRT2, CCDC178, TBC1D4, TEX26, HIPK2, GCNT2, KANK4, INSR, IFNL2, KIAA1958, ZNF860, TBL1X, LGI1, ITGA9, SLC38A6, ZFHX3, LHFPL2, SHISA9, PREX1, IL1B, PDIA5, KCNMA1, UBE4B, WNK2, ATP1A1, UBR4, PDE4B, ANKS1B, PI4K2B, KCNJ6, GNAZ, CCNI, ROPN1B, AGPS, CDK14, VEGFA, ARNT2, JAKMIP3, KCNN3, H3-5, EPSTI1, RCAN1, MAGEA11, WDR35, KMT5B, GLI3, CDK20, PDE4D, GPR156, GLDC, SCOC, FOXP1, ZFPM2, SYNDIG1, TMEM212, EPN3, PIK3CB, ISX, HOXA1, COL18A1, EDARADD, ASTN2, HS6ST2, SLAIN2, DOCK8, EYA2, SLC20A2, KRT38, PPM1E, QKI, YKT6, SCAPER, SCARB2, DENND1A, SYT17, TMPRSS3, GABBR2, CDH13, RNF34, TAB2, OR52R1, OR6M1, IFFO2, DENND5B, GAS7, MAGEB17, ARRB1, GSTT2, TTLL2, RFX2, SUPT20HL1, SMYD3, CNKSR2, XPA, NRP1, LRRC74A, RAPGEF1, ZNF217, RPLP1, CASZ1, PXDC1, ZNF365, SNAI2, BCAR3, MDGA1, IFNGR1, GAPVD1, EBF3, LDAH, NTM, HK1, IGF2, SLC2A1, MEGF6, ANKRD44, LARS2, PELI2, CEP78, FOXB1, TNS1, SOWAHC, LRFN5, PUS7, TG, P2RX4, HNRNPA3, TAF4B, ANKDD1B, SDSL, KLF5, F9, HHEX, CMKLR1, ELL, ATP11B, MARK1, AP3B1, GNG7, SH3KBP1, TMEM191B, ARHGAP40, CADM3, CALHM4, LSM14A, KAT6B, TOPBP1, RP2, CBX8, DUSP26, ACSL3, KCND3, EVX1, XIRP2, FHIP1A, ANXA4, DMD, RTN4, SMOC1, HS3ST4, SPTLC3, MYRIP, NPAS3, C11orf86, LRP5, SALL3, PARD3B, AGO4, FAM9C, GOT2, MN1, TACC2, ARHGAP24, CSRNP3, VWF, ADD2, DDC, B4GALT5, NTN4, C12orf42, ANKRD11, RAB4A, PRKACB, MATN1, ADCY5, C3orf70, CREBRF, CDHR3, PRDM1, KLF15, PRF1, PDSS2, SPDL1, CPA4, IP6K3, CREB3L2, CSNK1G1, WDR26, MYO18B, STMN1, FSTL4, KCNK2, TMEM181, ARL4A, HSPH1, RASEF, HES1, RBFOX2, TTLL6, ADGRL4, CMTM8, NCS1, UBL3, DIAPH3, DGAT2, TXNDC11, PCNX1, GALNT10, CCNA1, GMDS, MOCS1, SMOC2, TMEM209, SETBP1, STARD10, STK31, TANC1, FHIT, ARPIN-AP3S2, SVIL, C9orf152, AFF3, FCGR2B, ZBTB40, SYPL1, SNCA, KRTAP4-1, GRIN2A, SLC18A1, DUSP29, CTDSPL, CTPS2, SLC41A1, KIF26B, ITGB8, HYCC1, AJAP1, FREM2, CACNG6, SORBS2, LRCH1, COX4I1, SCEL, HSF2BP, ST3GAL3, TRIM3, TRIM9, OR6C68, FARP2, FRMPD4, ACTL7B, HPGD, AKT1, SPRY1, MYO9A, IGSF9B, ACKR3, DIPK1A, AVPI1, ABCA4, SLC4A8, LHX3, CRIPTO3, MAP6, OLFML2B, PLD5, UTP14C, MACROD2, ASAP1, PHF2, COPS8, NKAIN2, DLGAP1, TLK1, LRRC9, TMEM40, IL1RAPL1, RYBP, FNDC3B, UST, EXOC6B, GALNT18, SIPA1L3, PTPRK, CCDC125, PSMG1, TMEM94, TSHZ3, CSF3R, TBCD, STXBP2, EPB41L5, BSN, CCL8
Column: NIHMS1534202-supplement-3.xlsx-PP1_specific-symbol
Caption: we grouped ATAC-seq peaks based on their patterns of accessibility across stages (Figure 2A; **Table S2**)

Genes (563): CAMTA1, CCNG1, CFAP299, RTKN2, TMEM154, RASEF, RASSF3, CGNL1, KLRG1, ABCB5, PDCD6IP, PARD3B, CCDC90B, GPR63, PCDH19, RELN, MACROD2, SEL1L2, BCL7C, LMO3, TECRL, KCNK2, NOTCH2, GYPE, PRIM2, F3, LYZL2, PAPOLG, TGIF2LX, MAGED1, REPIN1, ADGRG1, TOM1L1, PRDM8, RERGL, VCX2, DOK5, CRACD, PRR20E, YIPF5, ZNF804B, RNLS, CTNNA3, LAMA1, CYP8B1, KLF5, FAM135B, GTPBP10, LRBA, BACH1, PTPRM, CBLB, CSMD1, HINT1, TM4SF20, FAM13C, DNAH9, POGLUT3, TMPRSS15, RNF180, DPP10, SPRY2, SLC37A3, CPS1, HS2ST1, PDPN, HTR1F, TENM4, DTWD1, DAP, POC1B, ETFDH, GYPA, KIFAP3, SORL1, INPP5F, KIF21A, SPATA6, FPGT-TNNI3K, SMIM21, ST6GALNAC3, NOVA1, NCAM2, RGMA, ASB7, CDH8, PRKCA, KCND2, MSR1, SLITRK1, IFTAP, GPAM, POM121L12, PLOD2, CDH4, SLC20A1, NOL4, LRFN5, TENM2, NALF1, YEATS4, PLCB1, NAXD, ID4, CNTNAP4, PRR20D, NIPSNAP3B, PTCHD4, MAP3K7, BMP7, PLAUR, NDST4, PKIB, MAP6, PDP1, DCDC1, SUGCT, SHROOM4, EYS, BCKDHB, MYLIP, KCNJ3, CXCL2, DSCAM, PCDH10, STXBP6, ZNG1E, ARB2A, HADHA, COL11A1, HTR1A, TMEM121B, C5orf63, CCN2, ITGBL1, NR3C2, OLFML1, CASP12, SPARC, LHX8, BRINP1, NSUN3, INO80, SGCG, PTPRO, CDH6, CCSER2, MARCHF5, HCRTR2, PRKN, NRG3, LRRN1, PDHA2, PCSK5, RASSF8, SH2D1B, TRPS1, ARHGAP18, CHST8, SYBU, RGS18, PDE4D, RSPO3, C14orf119, ZDHHC5, POU3F4, PDGFD, EED, NAALADL2, MARCHF1, MTR, HCN1, FSCB, LHFPL2, CDK5RAP2, SEMA5A, SLC7A2, TMEM132C, CTNNA2, RFC3, GPC5, HNMT, ETV1, PPP1R21, FARP1, MRPL15, SMARCA2, COLEC12, STARD9, ATP6V0D2, NCK2, BCL2L1, ARID1B, CNTNAP5, COXFA4, SORCS3, ADD3, TARS1, NMBR, PABPC4L, ACTL7B, SH3BGRL, MTCL3, PTPRJ, LPAR3, ISM1, PRDM1, SUMF1, TMEM232, CNTN5, USP25, SOX17, UBE2V2, CRB1, STXBP4, TRDN, SSTR2, DOCK10, CDC14C, CLIP4, SLC44A5, WDR17, MYO5B, OVOL2, QKI, ZKSCAN2, LYRM7, NOG, KLHL2, SLC35F4, TAFA1, LARP7, DTNA, NLGN4Y, IPMK, SYT10, ARL6IP6, LUZP2, PUM3, ANK3, PLPP3, TMPRSS11B, GRIA3, UCK2, SCD5, SPRR4, TNR, CA13, ZBTB20, MAGI1, TIAM1, RND3, MGAM, ATG4C, MSRB2, CCDC59, NBAS, FBXO33, SNTG1, MALRD1, PYROXD1, ELAVL4, HEATR5B, THSD7B, GPHB5, ADAMTS1, HS6ST1, KHDRBS2, RD3, PKHD1, SERPINB8, NALF2, EGR2, SLC4A4, SPATA9, FASLG, RHPN2, GALNT3, DLGAP1, SPOCK3, GAREM1, DOK6, PRR16, CNGA3, PXDNL, NSUN6, CD28, CCDC178, PRMT6, ATP9A, IPO8, MC4R, GLYATL1, CTNND2, CARMIL1, SLC36A4, XIRP2, TRPM6, MPZL1, NELL1, CENPK, NRCAM, PATJ, FIBIN, GALNT17, GALNTL6, MAGEB5, HNF1B, CDK14, NRXN3, FSHR, LIMCH1, TRPC4, ADGRB3, GFM2, AIG1, LPAR1, MYT1L, PLXNC1, CHI3L2, MBD2, LRRC4C, KHDRBS3, NEGR1, TENT5A, IL1RAP, ADGRL2, TSPAN5, EPM2AIP1, FXYD4, PDZRN4, TMTC1, DNAJC6, NRG1, CCDC179, CLTA, SLC9A9, PDGFC, CHODL, SLC24A5, TRPA1, CHD9, DIPK2A, ACO1, OR5K1, PRAG1, LINGO2, IPO11, FLRT2, RARB, PLGLB2, ANKMY2, TBPL1, OR6F1, ADGRL4, RAB28, IL20RA, STEAP4, ZIC3, LYPD6B, SLC35F5, DIAPH3, GRIA1, GCFC2, SLC28A3, CADM1, GPR15, FER, FAM241A, FAM133A, CD93, NDUFB7, GLT1D1, STPG2, SEC23IP, NLGN1, RAPGEF2, PDGFRA, RPIA, DKK2, RBM19, RNF19A, SATB2, MME, TG, MRPL1, GASK1B, ELOVL7, ZNF644, TYRP1, PTP4A1, PCDH18, COX6A1, C8orf34, ZSWIM6, AXIN2, LRP12, MRPL46, FIGN, FOCAD, TRPM3, RANBP3L, DDX60L, DENND4C, C1orf52, CNTNAP2, LRP1B, GIN1, CD36, LMX1A, ANKS1B, COL4A1, DUSP5, ERGIC1, EPHA6, PCDH15, RPS4Y1, SLCO1A2, CLVS2, B3GAT2, PAPSS1, INPP4A, MARCHF11, ZC3H12C, UNC80, SPATA16, PELO, HACL1, PRDM2, MRAP2, PTPN14, GRIN2A, CCSER1, HIBCH, MICAL2, LGSN, CPNE4, FAF1, DCC, WWP1, CDH18, MARCHF4, GLDC, CRPPA, CCDC93, RIMS1, TFAP2A, MEIS2, BBX, LRIG3, EVC, SQOR, SYTL5, EEIG2, CDH9, LRMDA, TAS2R1, KITLG, SHQ1, GRM7, RESF1, TAF2, DMXL1, TCF7L2, EPHA3, PTGER4, TNS3, USP46, LGI1, GBE1, NAV3, DUSP6, PSD3, MCTP2, KCNH1, CXCL12, OR13F1, LRRC7, VSTM5, GATA4, DMD, WDR64, MINDY3, WDR72, LHFPL3, FRYL, GHITM, MAGI2, TGIF2LY, TOP1, MYO16, KLHL1, MTUS2, SH3RF1, LYSMD4, CNGA4, KCTD8, CWF19L2, GPRIN3, SUPT3H, DACH2, PRKG1, PMAIP1, SEPTIN11, ALG10B, GRM8, HMCN1, XDH, CCDC112, FUT8, ZFHX4, FTMT, TMEM182, ULK4, CD226, CRBN, ST8SIA2, SLIT2, CACNB2, UPP1, POU3F2, TLE1, ZNF85, GYG2, ZPLD1, PHLDA1, CHL1, SERPINE2, CBLN2, NUBPL, RIPPLY2, MIS18BP1, KALRN, VCAM1, CEP162, BMPR1B, IL33R, MYLK3, MKRN1, PABPC1, COBL, RHBDD1, DDX18, GDNF, KCNIP4, SRGAP1, NFIB, NFATC1, ELAPOR2, SMARCD3, KIF4B, AGBL4, INTU, VIT, TBC1D5, GCNT1, MPP7, VWC2L, ALCAM, WDR75, IGSF11, TANC1, PLPPR1
Column: NIHMS1534202-supplement-3.xlsx-DE_and_FG-symbol
Caption: we grouped ATAC-seq peaks based on their patterns of accessibility across stages (Figure 2A; **Table S2**)

Genes (989): DLG2, SGK2, NFKB1, CEP78, HABP2, KLRB1, CKB, POM121L12, CRYM, PPM1A, VCX, SORCS2, BBS4, C18orf63, PDE7B, FAM107B, C2CD2, MAGI3, RASEF, LPIN2, IGSF23, TSHZ2, PLA2G4E, SPAG17, CAPN11, SLC22A2, POGK, MVB12B, C10orf90, EZR, PTPRD, GLYCTK, APOA1, NLGN4X, EPHB4, LOC100533997, ASAP2, CCDC60, ALX1, AGTPBP1, HNF1B, SLC39A11, STIMATE, AFAP1L1, ELAVL2, MIS18A, LRRTM4, GRIK3, KLHL14, SMYD3, TEP1, DTWD2, DEPDC5, IMPA2, ACAA2, COL22A1, TK2, INSC, CC2D2A, FOXD2, SDK1, PLXNA2, MYO9A, KLF9, SLC6A6, KALRN, FNDC3A, ZNRF2, SGIP1, LPAR1, NME9, POLD4, ZNRF3, PARD6B, C11orf96, PLD1, FGFRL1, INSIG1, SLC13A2, SLC8A1, CIMIP1, TMEM86B, NEK10, PTPRE, KBTBD2, OR13A1, BCR, THSD7B, CATSPERT, MLANA, GALNT15, CHCHD3, TRHDE, PLEKHA5, AQP7, KIZ, NEDD4L, RNF152, PTK2, CEP135, APOM, DMXL2, KIF16B, GLYATL1, TBC1D32, SGCZ, COLEC12, TTC1, SAXO4, FGA, TBL1Y, STAMBPL1, PLPPR1, BCL2L1, GNAO1, EHF, SMIM24, NUDT9, NLGN1, NAT8, ASB7, TRIM67, CNOT11, SLC38A6, FTO, GJA1, FAM131C, PCDH15, LAPTM4B, SLC5A9, BCL2, DPYD, SLC25A33, SEMA3A, ARHGAP24, UMODL1, MMD, CWC15, TMEM154, FGF10, DLGAP4, PKDCC, VPREB1, GRB2, TTC7A, JAGN1, ATRNL1, ACSS1, GREB1L, RAD51B, SRGAP1, CYSTM1, TTC39A, RXRA, PDE4B, ABLIM1, DAAM1, CXCR4, SHLD1, SPA17, ROBO1, STARD13, MS4A13, CMYA5, SAMD8, EXOC3L4, BTNL8, WDFY1, RAPGEF4, MAN1C1, BTBD7, NPC1L1, CD6, HOXB1, NPY4R, DAGLA, MACROD2, RNF128, COG1, RBMS3, MED13L, ATP8B4, CDK14, TMEM123, H3-4, SLCO2B1, TTLL6, ANKH, RND1, CUBN, SKA1, TCF7L2, KIAA0930, PDK3, TASOR, CFAP44, PTGIS, MAP3K12, GALC, CALN1, ADAD1, DDC, NDRG1, APOA4, CKAP2L, TTLL5, SLC14A2, HMGA2, TMEM182, CLDN11, DCBLD1, ETV6, GRHL1, FAM227A, FN1, SH3TC1, RPH3AL, TEX29, GLUD2, ENOX1, SH3D19, OAF, SPATA3, DNPEP, SPOCK3, TIAM1, VDAC1, MRPS33, PTPRN2, SPON1, NHEJ1, ACVR2A, MYSM1, OOSP1, THSD7A, GOT1, C1orf94, BUD13, AGTR1, ZDHHC18, KIAA0513, GRAMD1B, NRIP1, KCTD12, CELF4, LINGO2, KIF5B, MIB1, EDARADD, CALM3, TES, RIPOR3, TTLL11, SUCLG1, RAB30, GLRX3, APOB, FHIT, KCNH6, RAB3GAP1, TLE3, MYBPC3, PGF, IL19, PRSS12, COG5, STARD10, NKX2-8, IMMP2L, COBLL1, GLS, CALCOCO2, XKR6, RIT2, SASH1, TMTC2, SHROOM4, XXYLT1, FHOD3, SCARB1, COL18A1, SYT8, WNT5A, MC2R, SSPN, ERC2, GLYATL3, RIPPLY3, SLIT2, ADGRG6, TMEM125, ALDH3B2, SUCLG2, TNFSF18, SLC3A1, WASL, PLCB1, CAVIN3, XBP1, GTF3C6, RAB3B, CSF3R, RAB3IL1, ZKSCAN1, EPB41L2, VAV2, PLEKHG1, GOLGA4, FGFR3, SMAD7, EIF2AK4, MYLK, CLSTN2, AQP3, ERLN, ZHX2, KCTD1, EPHA6, SERPINF2, FGF12, ETFA, STN1, FAT3, NDST1, ALKBH8, DCAF8L1, VIPR2, ARL4C, KCNMA1, CPSF6, RAB4A, LGR4, TMEM107, NR3C2, NQO1, DEFB136, SCIMP, ABTB2, PRKD1, KYAT1, PLB1, ADAMTS9, LARGE1, KLHL6, UNC5D, SRSF4, CHD7, MANBA, F7, FBXL7, FSHR, ANXA3, LRRFIP2, ABL2, DCC, C1QL2, TMC5, CLCN4, LNPEP, CNTN5, POU2AF3, ZFPM1, LAMA1, TLCD4, GBP1, DAZAP1, KIAA1217, ZFP36L2, THSD4, NRG3, SOX14, SKOR2, KPNA7, C5, FUBP1, SLC17A9, JAK1, LDLRAD4, ARHGEF3, MXRA5, ARSG, HCN4, PHLDB2, TENT5A, PPARD, CRABP1, LRRK1, LPP, DLL1, MAP3K7, COL5A2, ADAMTS20, FOXN3, ATP6V0E2, SP100, SYNE3, IGSF21, ETV3, H2AP, AKAP9, PPP6R2, ANKFN1, NTF3, ADD2, PISD, VAPA, MBOAT2, SAR1B, MIX23, RIPK4, BMPR1A, CTNND2, ECH1, INO80D, SLC24A3, IL1R2, SNED1, BCKDHB, SEMA3C, ZBTB7C, DSCAML1, RPUSD4, BPIFB4, F2, PLEKHG7, FOXI3, PDGFRA, ARHGEF1, BCAS3, HHIP, GYPC, LHX9, ST8SIA4, FRMD4A, HMOX1, ZFP36L1, ANKDD1B, HES1, ERRFI1, HTRA3, HK2, LYPLAL1, MYO3B, GRK5, IMPA1, TANGO6, LGSN, ACOXL, PPP2R2B, COPRS, FNDC3B, TRIM61, ANKS1B, LLGL2, PLEKHA7, MAML3, DLL4, RBM33, PPP2R2A, TMEM131L, PAG1, GALNT2, CNTN4, PDZRN3, DOCK4, LAMB3, CAMK2N1, NUGGC, FARP1, DPYSL3, TMIGD3, SERPINA2, IQGAP2, AOPEP, KYNU, NBPF20, SLC6A19, PARP11, CAMK1G, CASK, KIF2B, ANKRD11, DNMBP, PAX5, BFSP2, NT5C1B-RDH14, C1orf105, ADAT2, CIP2A, TBX3, MAL2, MID1IP1, ENPP4, PJA2, ABCC3, KCNJ16, RTN4RL2, MCC, GSTK1, DLST, SFRP5, SETBP1, TPD52, HDAC1, LRCH3, CCSER1, GNA13, RAB28, ID4, PPY, HECW1, FCRLA, CNDP2, RGPD6, BDH1, TAF3, CSMD2, PIK3R1, FCRL4, NNMT, FAM110A, SPATS2L, SLC45A4, RAI14, EMID1, A2M, ELF3, SLC35F3, CTNNA2, PRDM16, FBXW7, DNAJB9, TENM2, OPRD1, UNC13C, CHRDL2, KCNH7, UPB1, ARHGAP15, DNMT3A, ROBO2, COBL, PDHX, MLLT6, ADAMTS16, MACROD1, COX19, SYT7, PRKN, AMER3, STX12, DUSP6, AKR1C8, RDH10, PHC2, SCOC, SCFD2, SIK2, WDFY4, RFX2, FOXP4, ENTPD6, WDFY2, KCNH8, GC, KCTD16, KLHDC4, SLC37A4, NOCT, CDH5, DIXDC1, DYDC1, PDE5A, RFX6, GPC6, PMS2, UIMC1, GRIK1, FTCDNL1, HAO1, IFIT3, EFCAB14, GPR88, INAVA, GLRX5, ZNF658, PAH, ENPP3, CDYL2, HAVCR1, NOVA1, ELAPOR1, TBL1X, ADGRG1, UNC80, ARHGAP10, NEK7, SERTAD3, SESN1, IGLL1, ELL, PROX1, GSTA2, SRBD1, SH3GL2, CACNA2D2, UTRN, MISO1, ATP13A4, AGPAT2, CMPK1, FGG, IQCJ-SCHIP1, COL26A1, CADPS, KIAA0753, CTIF, SYNDIG1, NAMPT, USP12, SERPINA1, ZZEF1, ATOH1, ODAD2, CHST3, HACL1, TMEM72, EEPD1, MUSTN1, TENM3, VWA8, TMPRSS5, RASSF10, PDE4DIP, CNTNAP5, GRIA1, FMN2, GRB10, C4orf17, ADGRD1, PLEKHA6, AKAP6, SAFB2, GCFC2, RBM27, ZDHHC14, RAB43, ASTN2, SYF2, CA10, FRYL, LRTM2, ITPR1, TLE4, TNS3, CCDC34, BTBD3, SH3BGRL2, LHFPL7, TMEM51, IGSF11, OTC, TEX11, ITPA, ITPR3, PPP1R37, NEURL1B, LMO2, ADCY10, GGTLC1, SCAND3, DOCK1, ETV1, CLHC1, PPP5C, KIAA1210, EBF2, FRRS1, LHFPL2, WWOX, RAPGEF1, AADAT, SPART, ABCC4, PLD5, LRIG1, PPP1R36, CASD1, AFAP1, TLE1, ECHDC3, SNX33, NRG2, KCNC1, HS3ST3B1, TTPA, SLC22A23, IWS1, TTR, SMIM23, PLA2G12B, AQP9, SPATA6L, HSPB8, CUX1, RUMY2, NRGN, PTPRA, UNC5CL, PTPN14, MBL2, PARD3B, EGFR, TSC22D1, SMOC1, DNAH14, SMCO4, HMGCS2, ZBTB16, LRMDA, SLC38A11, CSMD1, IL6R, ANKRD27, VPS13C, EDIL3, ABO, SYTL5, LAMB4, TNKS, MYO1D, GRM8, POLR2J3, GDPD5, SH3YL1, TFCP2L1, DOCK5, CAPZB, TTC39B, LRRC8D, TRAPPC9, DRC7, LRRC28, PLG, SLC25A21, HOXA1, JAML, GALNT10, RETREG1, FZD1, RFC3, CYB5B, TRIM25, PTK2B, GLYAT, MGAT5, NCOA7, BMP2, ZFP3, DPP10, FAM114A1, FMN1, EEFSEC, FSTL4, TRPM3, RBM46, MTSS1, COL23A1, HYDIN, XIRP2, TRABD2A, TGFBR3, CCDC154, NIBAN2, RGS7, VEGFA, RBBP8NL, EPB41L1, C2orf72, PLIN3, WDR72, ELL2, ALPK3, MTCL3, SATB2, MSH5, ARSJ, ENTREP2, VWA2, FETUB, PDPK1, TRIOBP, ABHD12, TEAD1, ACKR3, VCX3A, CHST9, TCAF1, AZIN1, SPAG16, FOXP1, TRIM24, NCOA3, BCL11A, DLG5, SLCO2A1, SFI1, LFNG, TOM1L2, TMEM63C, SCTR, FAM3B, ARHGAP26, SLC1A7, MUC16, MAP2, SLC9A1, GPR142, SNCA, PPP1R3A, POP4, NME7, SLC66A2, ENPP7, KRT79, CCDC117, SEC61B, LRRC4C, CNNM3, PDE10A, WNT11, RUNX1, ME3, GOLM1, MAP3K20, NBAS, MACIR, SAP130, CLU, CDC42EP4, SLITRK6, IGF2BP2, DPP6, RNF43, SLCO3A1, MCUR1, MECOM, CMIP, MYL10, UPP2, FAM124B, OSBPL6, ANKRD46, PELI2, ADAMTS12, USF3, NEURL1, CEBPA, PLPP3, PIGR, NECTIN1, ACLY, PBDC1, USP25, C4orf51, STK31, IFT57, BABAM2, GPR156, CLEC10A, MBP, ZNF326, SLC9C1, ABCA4, GRK3, HNF4A, FOXA3, AASDHPPT, SSUH2, MIPOL1, SHC3, COL4A6, SCUBE1, SEPTIN9, DUS2, CCDC102A, MIDEAS, ZNF462, SUPT6H, INTS7, MED9, PRKCD, TDP1, ADCY8, SNX9, LMO7, KIF26B, BASP1, EPB41, LAD1, SLCO5A1, UBASH3B, WDR81, TNFSF15, KCNN2, HECW2, PFKP, ABCC12, HPD, TUT7, RTRAF, DIPK2A, VEGFC, HS3ST4, SFMBT2, MEIKIN, OR9Q1, SMC2, BCL9, PDE4D, TMED9, TSPAN18, SLCO1B3, GATB, PTPRM, SRC, SYT17, NOTCH2, ECPAS, ALDH1A1, OXCT1, SMLR1, PTPN3, SMC1A, EPHA4, TBC1D22A, CPS1, LDLRAD3, SOX4, OPA3, CEP170, RHOU, USH2A, S100A10, CAAP1, ZCRB1, SMCO2, KCNH5, RSPO3, GPAM, TMEM161B, RASA2, GRM7, RUMY3, TNFSF11, ESRRG, KDM4B, PDZK1IP1, FABP4, PTGDR, IL37, MSR1, CARD10, RBKS, PITPNC1, KRT37, MAPK14, PON2, INTS10, SAMD5, DCAF7, CDH1, PTPRR, AMBP, RAPGEF2, PIEZO2, KLHL13, DAPK1, TYRO3, CLDN19, TRMT9B, RPS6KA3, ADGRA3, CITED4, NMUR1, GOLGA8B, RPLP1, SLC25A36, HNF1A
Column: NIHMS1534202-supplement-3.xlsx-FG_and_PP1-symbol
Caption: we grouped ATAC-seq peaks based on their patterns of accessibility across stages (Figure 2A; **Table S2**)

Paper: PMC6636862 (part 1 of 3)
